Paper: PMC12148147
Gene lists read by software from the paper's tables and supplementary files (Rummagene). Names were converted to human gene symbols, whatever the organism studied; row order is not kept.

Column: pone.0323844.s001.docx-7-Maplocus
Genes (5): MT-ATP6 MT-CO3 MT-ND3 MT-ND4 MT-ND5

Column: pone.0323844.s001.docx-11-Maplocus
Genes (6): MT-ATP6 MT-CO2 MT-CO3 MT-ND3 MT-ND4 MT-ND4L

Column: pone.0323844.s001.docx-15-Maplocus
Genes (5): MT-CO3 MT-ND3 MT-ND4 MT-ND4L MT-ND5

Column: pone.0323844.s001.docx-19-Maplocus
Genes (6): MT-ATP6 MT-ATP8 MT-CO2 MT-CO3 MT-ND3 MT-ND4

Column: pone.0323844.s001.docx-23-Maplocus
Genes (6): MT-CYB MT-ND3 MT-ND4 MT-ND4L MT-ND5 MT-ND6

Column: pone.0323844.s001.docx-28-Maplocus
Genes (6): MT-ATP6 MT-ATP8 MT-CO3 MT-ND3 MT-ND4 MT-ND5
